Gene lists read by software from the paper's tables and supplementary files (Rummagene). Names were converted to human gene symbols, whatever the organism studied; row order is not kept.

Genes (16): CD7, PTPRC, CD4, CD86, CD14, LAMP1, CD28, CD68, CD33, CD8A, SELL, IL7R, NCAM1, FUT4, FAS, CD2
Column: ppat.1010416.s011.xlsx-S3_Table-S3_Table_Antibodies_used_for_non-human_primate_flow_cytometry
Caption: **S3 Table**  Antibodies used for non-human primate flow cytometry.Antibodies used for non-human primate flow cytometry, including clones, fluorochromes, and source.(XLSX)  Click here for additional data file

Paper: PMC9022856
